Gene lists read by software from the paper's tables and supplementary files (Rummagene). Names were converted to human gene symbols, whatever the organism studied; row order is not kept.

Genes (1212): GBA2, EPO, RMP64, CNTNAP2, MTCH1, PLPPR5, PPP3CB, OBSL1, RPGRIP1, PIN1, RASGRF1, ALKBH1, FBXO31, CTNNB1, KREMEN1, BEND6, BSG, GPR37L1, BRSK1, C12orf57, NUMB, GNAT1, SEMA7A, SNAP25, TIMP2, SLC4A10, RANBP9, RARA, NEDD4, LZTS3, SERPINI1, SS18L2, SEMA4A, BMP6, WNT16, DKK1, ARHGAP35, XRN2, TRIM46, ZNF521, MAPK8, VAPA, LIMK1, MAG, NCS1, CIB1, SIPA1L1, HES3, KIF13B, DOK4, WNT2B, SLITRK3, WNT3A, CAMK1D, SHC3, FZD3, EPHB1, SYT17, KANK1, ETV1, BAG5, DTNBP1, DCLK2, UGT8, RRN3, NRXN3, ERBB2, WNT9B, EVX1, JAG1, PTPRO, BMPR1B, BRINP2, POU4F2, ALS2, PTF1A, SETX, TRPC6, MEF2A, CERS2, ULK1, OGDH, GRIP1, NCAM2, KIRREL3, NEUROD1, PRPF19, DPYSL2, MICALL2, FEZ1, RET, HOXD10, GFAP, SLC6A4, LHX4, PLXNB2, UNK, SPAG9, MYEF2, HOXD3, GFRA4, GAK, BRINP1, GBX1, HECW2, NGFR, LINGO1, USH2A, KNDC1, AURKA, KIAA0319, ADCY6, ATP8A2, CSMD3, STMN2, NEUROD4, HDAC5, HDAC2, NRBP2, WDR5, AP2A1, PSPN, CPNE9, ALDH1A2, POU4F1, IQGAP1, EDN3, AGTPBP1, PLK5, CDK5R1, ZSWIM6, PLXNA4, NTF4, LSM1, TWF2, JAK2, USH1G, FLRT1, APOE, PREX1, KDM4C, MDGA2, USP33, ARFGEF1, SLIT1, ZNF536, SEPTIN2, RORA, RTN4, CACNG7, COPS2, APBB2, ISL1, ATCAY, EPHA3, TGFBR1, SMURF1, ARHGAP33, CDH1, RSPO2, PDZD7, CRMP1, SLC12A5, MAPK3, EFNB3, CDK5, PRKCZ, CDK5RAP2, SEZ6, BLOC1S3, TCF12, EPHB2, ZSWIM5, CTDSP1, TRIP11, FKBP1B, HOXC10, CEP290, B4GALT6, TGIF2, ADORA2A, NKX6-1, IFT88, EZR, GFRA3, GRN, NOTCH3, LRRK2, MAPK9, CRB1, VIM, HES1, ID3, ZNF804A, DOK2, PTK2, HOXA2, PIGT, CAMSAP2, TBCD, FAIM2, VWC2L, PRRX1, RAPH1, WNT5A, FRY, UNC5B, TRAK1, HEYL, MYT1L, SEMA5B, SOX8, HAND2, ALKAL1, LRIG2, SKI, DBX1, GATA3, MET, NGRN, SPART, MAP3K13, NEK3, BRAF, JAM3, SARM1, PTN, PROM1, PAX7, HTRA2, TBX6, ITM2C, APOD, VLDLR, DAB1, MYCL, EDNRB, USP21, TMEM106B, PCARE, SH3GL3, C9orf72, PROX1, LHX6, SNPH, STK25, HELT, HOXD9, PRDM12, KLK6, C21orf91, MINAR1, NTNG1, DSCAML1, LGI1, SEMA6C, PLCG1, CBLN1, IMPACT, P3H1, DMRT3, TOPORS, TUBB3, KIDINS220, SHTN1, CDH23, GAB1, ACTR2, FAT4, PACSIN1, CRX, DHFR, SPTBN5, TRAK2, ERCC3, MAPK8IP3, EIF4ENIF1, TENM2, CTNNA1, RUFY3, NAGLU, RYK, NECTIN1, PARD3, CX3CL1, MAP1B, SOX9, PRKD1, NME1, PTPRZ1, DIO3, CRABP2, PRKG1, GPC1, SSH2, TWF1, CPNE5, NEUROG2, PPP2R5B, IRS2, RNF6, ZSWIM4, DLL4, KDM4A, NUMBL, EYA1, UCHL1, ZEB2, ALCAM, NPTX2, ARC, TNN, MFSD8, LRRC51, MKS1, SYT3, NPTX1, EFNA4-EFNA3, PLAA, NTM, DLX5, MEGF8, BTG4, WNT10B, ADNP, DBNL, WNT6, GPC2, SSH1, WNT2, MATN2, MYPN, TRIM67, CELSR2, MARK1, LLPH, OR10A4, GRB2, CTNND2, PICK1, TSPO, JAG2, VWC2, ABITRAM, UQCRQ, FGFR1, IFT140, CABP4, CNP, PTK2B, SALL1, MEF2C, HECW1, HDGFL3, CARM1, BMPR2, WNT4, TRPM1, NGF, INHBA, CTSZ, PARP6, EIF4G1, LIF, NIBAN2, PPP1R9B, FARP1, S1PR1, MT3, ZSWIM8, TOP2B, ASCL2, GAP43, ZHX2, DBN1, HMG20A, PLXNA1, WASHC5, NME2, MAGI2, BDNF, RAB21, MOV10, EIF2AK4, TTL, LRP2, NTRK2, CAPRIN1, TENM4, ARK2C, NDRG4, MIB1, NFASC, INPP5J, PRKCA, KLHL1, PIK3CD, OPA1, ZNF335, CAPRIN2, ADNP2, BLOC1S5, PLXNA2, ANKS1A, RTN4R, PTK7, GIGYF2, AVIL, PPP3CA, TAL1, RIT2, RAC1, LGALS1, TSKU, GPRIN1, FYN, SPOCK1, NRN1L, NR2F6, GDF5, WNT8A, MYO7A, WASL, CHN1, SOCS2, LTK, FZD1, MYOT, PDE6C, NEURL1, ITSN2, SLC4A7, AGRN, PCSK9, ARHGEF2, OSTN, EFNA4, CAMSAP3, IHH, FZD5, SLITRK5, VAX2, CCDC66, DPYSL3, RAPGEF1, SEMA4G, SFRP2, NEUROG3, CD3E, B2M, BTG2, CYB5D2, WNT7A, EFNA5, TUBB2B, ARF1, B4GALT5, LST1, MINK1, BOC, ABT1, ESRP1, SPG11, GAS7, KDM1A, OLFM1, ROBO1, PCDH12, VANGL2, NEGR1, ACAP3, BCL2, PHOX2B, SRF, UBA6, FOXB1, SATB2, PRDM1, PSD, THY1, SLC39A12, ARF4, SLIT3, LHX2, ZMYND8, PCP4, STX1B, STMN4, GFI1, ITGB1, DIXDC1, MAP2K1, LRP1, MAPK8IP2, MACF1, FBXO38, NR2F1, BMP7, DNM3, ARL3, RTN4RL2, SRC, EPHA10, CDH4, FN1, CUX1, NTF3, POSTN, PTPRS, CUX2, BCL6, PRKN, ARTN, DOCK7, RAB35, RGMA, NDN, PTPN11, SYT4, PDLIM7, NCOA1, LMX1A, ANK3, CDHR1, GNGT1, SPTAN1, MOB2, EZH2, KEL, SLC44A4, COL25A1, WNT3, EPB41L3, STRADA, BLOC1S1, PAFAH1B1, SEMA3G, EMX1, S100B, ADGRV1, RAB8A, APP, ARHGAP44, IER2, EEF2K, FBXO7, FIG4, CEND1, SPAST, HSPA5, PICALM, TNFRSF21, PTPRA, EN2, EXT1, TBX20, DHX36, RAB3A, SCRIB, NR4A2, BMP4, WNT9A, SFRP1, DLG5, UNC13A, BRINP3, ATF5, IL6, GABRA5, INPP5F, KIF20B, SOX1, SLITRK6, UNCX, CNTN1, RIMS1, POU4F3, ASAP1, ONECUT2, GSK3B, SHOX2, ATF1, PTPRF, DDIT4, DLX1, FARP2, CDC42, SZT2, ACP4, GLI2, PPP1R9A, MMD, NIF3L1, NCKIPSD, YWHAG, SRRM4, FEV, LPAR3, CDC50A, C1QL1, DICER1, IRX3, WASF1, VASP, STRADB, ISLR2, PBX3, CTHRC1, SEMA4B, UNC5C, LMX1B, NCKAP1, TSC1, RAC2, CRTC1, CNTN4, ABL2, NRG1, KALRN, HOXD1, RAB11A, CHD5, METRN, FES, OLIG1, SF3A2, CDH2, DVL2, CAMK2A, NRL, DNM2, HSP90AA1, NRCAM, PLPPR4, NPTXR, GRXCR1, ABI1, RAB29, TAOK2, STX3, ANKRD27, NFE2L2, MED1, CLN5, CXCL12, PTPRD, ADARB1, TRAPPC9, IFT20, RTN4IP1, ARHGDIA, SYT1, WNT8B, ROBO3, LRP12, SKOR2, TMC1, VEGFA, OLFM3, NDEL1, NFE2L1, EHD1, MEIS1, RARB, PAX6, DOK5, ROBO4, CRKL, APBB1, FKBP4, NTNG2, SKOR1, FZD8, DTX1, NCKAP1L, EPHA7, VXN, FEZF1, CNTNAP1, ADCY1, NCDN, TULP1, KIF5C, ERBB4, GPM6A, ZPR1, HERC1, BECN1, STRN, CSF1R, PTEN, FOXN4, RP1, EFNA1, UNC5A, ECT2, ROBO2, ADGRF1, DPYSL4, RAP1GAP2, KLK8, PLXNB1, MTPN, ENC1, CRPPA, MYOC, MYLIP, SDC4, TDP2, IL2, DRAXIN, WHRN, DOK1, BAIAP2, SEMA4D, BBS4, CHRNB2, MAP6, GABRB3, PITPNA, PHGDH, SHANK2, CSNK1D, ATL1, RND2, JUN, SEMA6A, RPL24, CALR, BLOC1S2, DCLK1, CCKAR, PIK3CB, HIPK1, SDK1, ID1, CTNNA2, AKT1, SCARB2, NPHP4, CDNF, TNR, GOLGA4, PITX3, MYCBP2, FSTL4, FOXO3, MTMR2, DDX56, SEMA6B, NTRK3, NREP, LYPLA2, C3, CREB1, DISP3, NPTN, DAG1, HIPK2, SNAPIN, OLIG2, NR4A3, PTPN9, GNAT2, VCAM1, BMP5, NAPA, PDLIM5, EFHD1, RUNX3, CHRNA3, NHERF1, EMB, NKX2-1, NDNF, EGFR, ARSB, CUL7, PAQR3, TRPV4, LIN28A, PLK2, NYAP1, SPTB, LLGL1, RELN, SOX15, PAX2, RPE65, FZD10, THRB, CRK, HIF1A, PITX2, ILK, USH1C, DRD2, PRMT1, ZEB1, RIMS2, CNR1, DGUOK, NFIB, MAPK7, HMGB1, SPTBN1, SCLT1, RND1, ITGA4, SYNGAP1, CTF1, TP73, PTK6, HDAC1, APOA1, LHX3, WDR36, ATXN10, CD38, FBXW8, GRB10, OMG, MDM2, SKIL, BIN1, SIX1, WDPCP, DENND5A, DCDC2, FGF20, PARD6B, CFAP418, PAK2, RAP1A, NOTCH1, DUOXA1, SDC2, UNC5D, NYAP2, SNX3, MOSMO, HSP90AB1, LEP, WNT11, CDK5RAP3, YWHAH, MCOLN3, CASP3, NCK1, OTP, CNTN2, STMN3, RERE, MAPK6, RDH13, LMO4, B3GNT2, BMP2, MAP1S, SPP1, LAMB2, NEFM, FSCN2, NTN4, ENAH, GHRL, WNT7B, TULP3, TCF3, GFRA2, ABI2, SMAD4, CNGB1, LRP8, PPT1, GSDME, COBL, GDF7, SLC11A2, TRAPPC4, OPCML, EFNA2, WEE1, NTN1, C1QA, CRTAC1, CLRN1, SYT2, CBX6, NEUROG1, RAC3, UBE4B, BCL11A, MNX1, MMD2, ETV5, ROCK1, PBX1, DLL1, AHI1, CNTF, CELSR3, MYH10, KCNIP2, LHX5, S1PR5, OTX2, PPP1CC, MUL1, TBC1D23, DOK6, IFT172, SECISBP2, AFG3L2, SEMA4F, SLITRK1, STAT3, GRIN3A, MICALL1, SPTBN4, BICDL1, TRIOBP, GORASP1, SPTBN2, DAPK3, GABRB2, TENM3, SGK1, HOXC8, SEMA3C, FBXO45, DNM1L, KIF5A, ITGA1, SPINK5, HS6ST1, EFNB2, TCTN1, S100A9, SCARF1, ADGRB1, EP300, REG1A, CCDC88A, RBFOX2, ULK4, SCN1B, GRB7, CHODL, RUNX2, B4GAT1, RETREG3, GFRA1, STRC, CDK5RAP1, LRRC7, ZFHX3, TSPAN2, BRSK2, SAMD14, PMP22, LRRC4C, EMX2, RUNX1, MAP1A, LDB1, TH, GDF11, EFNA3, LAMB1, LAMA2, IST1, NEXN, ABL1, GDF6, SMO, MAP4, SHANK1, STXBP1, WNK1, IFT27, BLOC1S4, KCTD11, LHX9, TENT2, FZD4, RAB13, CCK, LRP4, CDON, GSX1, CDKL3, CAMK1, WNT5B, SERPINF1, PSEN1, RASAL1, SPTA1, RB1, PTCH1, SOS1, LPAR1, MDGA1, PRKCQ, NEO1, RNF157, HGF, SLC1A3, DPYSL5, NIN, LRP6, RNF112, CTTN, MANF, DLG4, NANOS1, CFL1, TIAM1, EPHA6, MAP4K4, KLF7, STMN1, DSCAM, SEMA3A, BARHL2, REST, MAP2, NFATC4, DNMT3B, RAB17, SEMA5A, BCL11B, NKD1, PALLD, NRP2, ANKRD1, SEC24B, TNC, PTPRG, FLRT3, MFRP, ALKAL2, ADGRB3, CPNE1, STYXL1, SH3GL2, TGFB2, GNAO1, EGR2, ID2, RTN4RL1, ASCL1, GABRB1, RBPJ, LHX8, PLXND1, SUFU, FOXA1, EPHA4, FZD7, CYFIP2, RPS6KA5, EPHB6, RHOA, FRYL, ITGA3, CLMN, WNT10A, MAPK1, SHH, KATNB1, MARK2, ZFYVE27, SDK2, ITPKA, LYN, NLGN1, SIX3, KLF4, LGI4, SS18L1, CDH11, TOR1A, VCL, CPNE6, CHL1, NCK2, SOD1, FOXO6, NPY, EPHA8, VAX1, GLI3, STK11, ALK, RORB, ID4, EPHB3, CHRNA7, ATP2B2, CPEB3, ADAM10, CREB3L2, CDC20, AMIGO1, KIF3A, GAB2, PTPRK, RAPGEF2, ASPM, MTOR, SIAH1, PTPRM, PRKCI, UBE2V2, GSX2, CFLAR, CNTN6, TMEM108, BLOC1S6, MTR, STMND1, FEZ2, TCF4, EVL, LZTS1, TNIK, POU3F2, SLIT2, GPRC5B, SALL3, RAP1GAP, NRTN, EPHA1, SPON2, NTRK1, TRIM32, DRGX, DGKG, EPHA5, GATA2, SHC1, SHANK3, EIF4E, DVL3, HCN1, IGSF9, RAP2A, SEMA3F, NEFH, ERCC2, ADCYAP1, SEMA6D, CBFA2T2, FGFR2, NEDD4L, PREX2, CSNK1E, RAB10, DOCK10, AGT, EPHA2, NR2E1, XBP1, HDAC9, DRD1, NGEF, TRPV2, SEMA3E, SEMA3D, DAB2IP, PLXNC1, CAMSAP1, ISL2, PIK3R1, GRID2, SSH3, HMG20B, ZNF365, UST, TLX2, DCC, PIK3CA, STK24, HEY2, NRP1, RP1L1, IFRD1, NRXN1, PAK1, LAMA1, FOLR1, ULK2, NCAM1, SOX11, DDX6, PHOX2A, FLRT2, VSTM2L, TBR1, BTBD3, GDNF, EPHB4, GDPD5, GLDN, PAK4, UHMK1, DNMT3A, FRS2, CAMK2B, VSX1, AUTS2
Column: pgen.1010977.s002.xlsx-U2-Genes_from_neuro-differentiation_GO_biological_process
Caption: A, and B in **S1 Data**  Index of Supplementary Tables by order of appearance.(XLSX)  Click here for additional data file

Genes (1211): ITGA3, SEMA4B, AMIGO1, IL2, SYT17, RERE, TRPM1, HCN1, RAC1, RMP64, TBCD, CNTN2, ZHX2, SETX, FIG4, EIF4ENIF1, AFG3L2, SPP1, HEY2, NPY, SEMA5B, GAB2, BMP5, EFNA2, TNIK, ZMYND8, SOX8, WNT7A, ZNF536, PREX1, NTRK1, TOP2B, NRL, TIAM1, BTBD3, TSPAN2, SYNGAP1, MAPK8, CDH2, PTCH1, FEZF1, P3H1, UNC5A, SPAG9, C21orf91, GPRIN1, HOXD1, CRTAC1, TWF1, FARP1, DDIT4, CDC20, B2M, LRP4, BLOC1S5, DGKG, BRINP1, CELSR2, HECW2, MAPK6, MFRP, TIMP2, ADARB1, LHX8, SLIT3, FBXO45, CDK5R1, EP300, ALK, STK24, BICDL1, MEF2A, HOXC10, RAPGEF2, CBLN1, NRP2, TAOK2, RTN4R, MAP1S, DLL4, CEND1, RUNX3, SDK1, CHL1, DISP3, RHOA, USH1C, FZD8, CDK5, HSP90AB1, FZD10, TOR1A, GRID2, RASAL1, MTCH1, CASP3, CX3CL1, CBFA2T2, NPTX2, NAPA, CRX, SAMD14, EFNA3, OGDH, RET, GRB7, KLK6, DHFR, DPYSL4, LIMK1, RAPGEF1, SEMA4D, PAK4, FEZ2, TCF12, GFRA1, CTNND2, SLC39A12, TENT2, SF3A2, LST1, IRX3, ASPM, EPHA10, GSDME, LPAR3, SEC24B, WHRN, MYLIP, NCAM1, CFL1, XBP1, PIK3CB, MYCL, CHRNA3, GSK3B, SNX3, FRY, RGMA, CSMD3, HDAC1, TRAPPC9, MAP3K13, TMC1, CUX1, CAMSAP2, PHGDH, FOXA1, PTPRO, VEGFA, LAMA2, WNT16, PACSIN1, SLC4A7, SLC44A4, TRIOBP, LGI4, FLRT1, SDC4, STK11, EVL, CLN5, PHOX2A, PICK1, PTPRA, PLCG1, DGUOK, BTG2, DRAXIN, SRC, SOX11, NECTIN1, CAMK1D, DRD2, BEND6, GDF11, VSTM2L, TNFRSF21, DBN1, CYB5D2, WASF1, MTR, NFIB, SATB2, SLC6A4, ADGRB3, ZNF804A, LHX4, PLXNC1, NTM, MAGI2, CNTN4, FN1, ENC1, ACAP3, GABRB1, GFRA2, LLGL1, LSM1, ERBB4, CUX2, POSTN, ULK2, GDF6, CAMSAP3, DOK1, RAC3, LAMB1, BTG4, UHMK1, SLC1A3, WNT9B, FOXO6, PLK2, CD3E, RAB11A, CDON, SPTBN4, LRP6, AGRN, MMD, TNC, MAP2, EMX1, DVL2, OPA1, CAPRIN1, OMG, ATCAY, GPC1, ENAH, PDZD7, EHD1, SPTA1, DSCAML1, SLC4A10, UBA6, LIN28A, GNAT1, ADGRF1, HDGFL3, RUFY3, NTF4, SEZ6, OR10A4, NCAM2, RIMS2, NKX6-1, SCLT1, MEIS1, RSPO2, VXN, VASP, SOX9, PRKCA, SEMA3D, CRTC1, ARFGEF1, WNT7B, MYOC, SEMA6C, CUL7, BRINP2, ADCYAP1, RTN4IP1, NHERF1, SSH3, HECW1, GATA3, GABRA5, NKX2-1, IL6, DNMT3A, FEV, NEFH, SLITRK6, STMND1, PCARE, ATXN10, EZH2, PTPRZ1, PALLD, FGFR2, EPHB2, NKD1, ZSWIM8, RYK, EPHA3, NPHP4, PTPRF, WNT3, NPTX1, ZNF521, GPR37L1, EDN3, LRRC4C, CERS2, EPHA2, NEO1, BMPR2, GAS7, TAL1, NRXN3, MAPK7, UGT8, HGF, IFT140, GIGYF2, PHOX2B, TWF2, CRPPA, ISL2, SLITRK1, LGALS1, PROM1, HTRA2, MAP4, DPYSL2, MIB1, VAX1, KIF13B, SDC2, AVIL, FARP2, LHX2, KALRN, THRB, PPP3CA, REG1A, PLAA, DICER1, GPC2, PRMT1, MAPK9, PLXNB1, ARHGAP44, TRIM46, CHD5, EPHB1, MYCBP2, KLF7, RBPJ, IFT27, CDH23, SCARB2, PTN, SZT2, PTPN9, CRKL, NRXN1, FGF20, HERC1, SHH, BLOC1S2, LGI1, NME1, NBL1, SARM1, PSPN, EEF2K, DIXDC1, COPS2, ATP2B2, LAMA1, NDN, MET, FGFR1, STX3, ZNF365, ID3, NEDD4L, WDR36, LAMB2, ROBO1, WNT2B, CAPRIN2, HSP90AA1, SSH2, NRP1, MYOT, GFI1, EIF4G1, ECT2, TSC1, KNDC1, RNF6, BMP4, CPNE5, SEMA3F, DBX1, PLPPR5, LPAR1, VIM, CIB1, SPTBN2, FBXO38, DTNBP1, WASL, FZD4, APOA1, LEP, SEMA7A, SERPINI1, RNF157, APOE, ADNP, TDP2, SRF, LYPLA2, SS18L2, BDNF, CHN1, EFNA5, BIN1, DDX6, SKIL, MAPK8IP3, ANKRD27, NAGLU, NEUROG2, NDRG4, MYH10, UQCRQ, IMPACT, MFSD8, MDGA2, HOXD3, KIF5C, SOX15, MOSMO, CDK5RAP3, FZD5, LIF, KIF5A, TRPV4, GAB1, ABT1, STAT3, PTK7, SPON2, STRADB, NIN, NEUROD4, TMEM106B, CTF1, CTDSP1, TSPO, PLXNA1, SCRIB, EPHA1, MAG, BBS4, CRK, MARK2, ALCAM, PROX1, SPTB, PAK2, RORA, BMP7, RNF112, OLFM3, ARF1, PARD6B, PLXNB2, GRB10, KIAA0319, SECISBP2, HES1, SOX1, HOXD9, ITGB1, PCSK9, MAP1B, NEUROD1, WNT5B, DNM1L, PTF1A, TMEM108, NFE2L1, BRSK1, NDEL1, AGTPBP1, NUMBL, MDM2, RAB35, JAG1, GFRA3, BLOC1S6, RAB17, DMRT3, ZPR1, CABP4, BCL6, HS6ST1, NTNG2, ZEB1, SLC12A5, WASHC5, RUNX1, STRADA, ALKAL1, NTN1, NR4A2, UNC5C, ETV1, AUTS2, CPEB3, SUFU, CPNE6, FLRT2, UNC5B, FRYL, NGEF, BCL11A, MATN2, ARTN, VANGL2, RB1, GBX1, BSG, THY1, MEF2C, PPP1CC, BMP6, B4GAT1, TRIM67, ITSN2, CBX6, EXT1, HMG20A, MEGF8, PCDH12, RTN4RL1, RDH13, PMP22, HIPK1, MED1, HDAC9, SRRM4, TGFB2, ITPKA, PTK6, TRAK2, SEMA3C, FOXB1, FBXW8, LHX9, NEDD4, RAB10, UNCX, SLITRK3, GAP43, JAG2, SMAD4, LYN, GAK, BLOC1S3, MTPN, WNT10B, EFNA4, ALKAL2, CFLAR, RP1, PPP3CB, MAPK1, PARP6, WNT5A, GNAO1, HEYL, SPART, SHC3, CTSZ, ABL2, ASAP1, NTRK3, DIO3, LRP12, CDC42, EMB, NCK1, SERPINF1, SH3GL3, NANOS1, RARB, CNTNAP1, DNMT3B, GRIP1, OLIG2, DCC, CHODL, RPE65, HMGB1, PTPN11, CSNK1E, KDM4A, EPHA6, TTL, CLMN, RTN4, C1QA, AKT1, NRG1, GATA2, DAB2IP, BCL11B, DNM2, CAMK2A, S100A9, SCN1B, ERCC2, NCOA1, MKS1, NFATC4, CNP, CREB3L2, KDM1A, NLGN1, PSEN1, WNT8B, SNPH, EIF2AK4, BAG5, FAT4, ADCY1, CRMP1, JUN, TULP3, NRCAM, DRD1, TBR1, MTMR2, PREX2, UNC5D, VCL, DLG5, FOLR1, UBE2V2, KDM4C, NEK3, DLL1, MDGA1, SPG11, C9orf72, NIBAN2, STXBP1, REST, ALDH1A2, VWC2L, GRB2, NCKIPSD, GSX2, BLOC1S1, EDNRB, ZEB2, TCF4, DTX1, FRS2, EFHD1, S1PR5, SGK1, BARHL2, PDLIM5, LDB1, B3GNT2, SMURF1, PAX6, KIRREL3, DRGX, ARHGAP35, ERCC3, LRRK2, BRAF, RTN4RL2, VLDLR, KREMEN1, UST, EPHA7, ANKRD1, CDKL3, DPYSL3, RPS6KA5, RARA, HDAC2, RIT2, DLG4, ATF5, NTNG1, CPNE1, OLFM1, MANF, PRKD1, GSX1, TNR, ITM2C, ULK4, ITGA4, PRKN, NOTCH3, FSTL4, HAND2, SYT1, TENM4, TOPORS, LRP8, JAM3, SEMA6A, ARHGEF2, BCL2, PRDM1, S1PR1, CARM1, TBC1D23, ULK1, RANBP9, LHX5, ARK2C, DAG1, ADGRB1, WNT8A, USP21, CXCL12, GRIN3A, BOC, SEMA3E, GLI3, KLHL1, NME1-NME2, PTEN, DHX36, DDX56, CCDC88A, MINAR1, GLDN, FEZ1, CDK5RAP1, SALL1, INPP5J, BAIAP2, SLIT1, YWHAH, BECN1, GORASP1, SKI, PTPRK, NRN1L, NR4A3, KIF20B, FLRT3, PITPNA, TCF3, SALL3, RAPH1, GDF7, FBXO7, NEXN, ACTR2, NIF3L1, STYXL1, SPTBN5, KCNIP2, POU4F3, SKOR2, TUBB2B, MTOR, CNTF, SSH1, PIK3R1, NGRN, HOXD10, SOCS2, STMN3, DBNL, CRABP2, SLIT2, LMX1A, CAMK1, NCK2, GOLGA4, ADCY6, ZSWIM4, SMO, ATL1, HIPK2, OPCML, PAFAH1B1, SEMA4A, IFT20, PRDM12, PTPRS, CD38, PRKG1, POU3F2, AGT, INHBA, NEFM, TLX2, CCK, RAB21, NPTXR, RRN3, SEMA3G, KIF3A, TH, MAP4K4, CCDC66, TENM2, GDF5, SEMA3A, LHX6, MT3, PTK2, MNX1, ADORA2A, SEMA4G, ID1, NR2F1, DOK2, LRP2, SNAP25, MAP6, CHRNB2, PCP4, EIF4E, WNT10A, CACNG7, ARC, WNT4, NCKAP1, EMX2, ID4, NRTN, LRP1, SIX1, EPHA4, BMPR1B, CNTNAP2, FZD3, CNTN1, CDH11, DOCK7, NR2E1, YWHAG, DCDC2, COBL, SFRP2, PLPPR4, TBX6, USP33, DPYSL5, MYT1L, IHH, RAP1GAP2, ZFHX3, CNR1, ATP8A2, CNGB1, DOK6, EN2, GRN, PTPRD, OBSL1, NGF, NEURL1, EVX1, SS18L1, STX1B, STMN2, MYO7A, KATNB1, NTN4, EGFR, METRN, HMG20B, PAQR3, ONECUT2, RP1L1, VAX2, NUMB, ARSB, ARHGDIA, STRN, GFRA4, WDPCP, MINK1, FBXO31, NTRK2, ADGRV1, SEMA6B, UBE4B, JAK2, SIX3, DSCAM, PAK1, SH3GL2, IQGAP1, KIDINS220, HOXA2, CTNNB1, ADNP2, RPL24, POU4F2, CNTN6, GDNF, NCS1, SYT4, S100B, ASCL2, PITX2, DOK4, LZTS3, SHTN1, STMN1, CRB1, HOXC8, ABL1, BRINP3, OSTN, RETREG3, TULP1, PPP2R5B, PIGT, NEUROG1, LZTS1, ANKS1A, SLC11A2, RAC2, TNN, MUL1, NRBP2, NTF3, UNC13A, FKBP1B, DCLK1, IST1, TCTN1, PDLIM7, DKK1, UCHL1, OLIG1, ZSWIM5, MYEF2, CELSR3, RAB3A, SPINK5, KLK8, GRXCR1, SOS1, ID2, ARHGAP33, EFNB2, SHANK3, COL25A1, ROBO4, MICALL2, NEGR1, FSCN2, NCDN, IFRD1, CEP290, MAPK8IP2, FOXO3, MICALL1, LINGO1, NEUROG3, NFE2L2, CDH1, BMP2, ISL1, IFT88, MOB2, FES, KLF4, WNT9A, PRRX1, WEE1, ROCK1, TRAPPC4, SPAST, KCTD11, FZD7, SHANK2, IFT172, DENND5A, APP, TRAK1, SLITRK5, B4GALT5, ACP4, AURKA, STMN4, SKOR1, INPP5F, DAB1, SHANK1, ESRP1, NR2F6, WNT6, B4GALT6, APBB2, SDK2, PAX2, CSF1R, DOK5, MARK1, CDHR1, MOV10, ABITRAM, TGIF2, USH1G, GPM6A, ARF4, BRSK2, GPRC5B, DUOXA1, RAP1GAP, ZFYVE27, ALKBH1, CTNNA2, EPHA8, PIK3CD, EPO, GLI2, PAX7, SFRP1, WNK1, HSPA5, TRPC6, FYN, ARL3, SEMA4F, CYFIP2, LTK, CAMK2B, SHOX2, VAPA, DLX1, SIPA1L1, WNT2, ZNF335, PPP1R9B, TGFBR1, LHX3, HES3, SEMA5A, DAPK3, SPTAN1, RBFOX2, USH2A, NDNF, PARD3, PTPRM, NREP, FAIM2, MACF1, ZSWIM6, TRIM32, RIMS1, SYT3, SEMA6D, ALS2, RND1, RAP1A, MMD2, NFASC, HDAC5, EGR2, IGSF9, CFAP418, MYPN, NGFR, TBX20, XRN2, MCOLN3, DCLK2, SCARF1, TRIP11, CSNK1D, WNT3A, CAMSAP1, RUNX2, SIAH1, NYAP1, EFNA1, GHRL, RELN, C3, PRKCZ, PIK3CA, AP2A1, EYA1, GNGT1, RAB13, PPP1R9A, EPB41L3, KANK1, SHC1, PBX3, GNAT2, LRRC7, CDNF, HIF1A, SPOCK1, RORB, RPGRIP1, EZR, NYAP2, PTK2B, ABI1, GFAP, CHRNA7, CCKAR, PBX1, ISLR2, CDC50A, LMO4, ASCL1, C12orf57, TRPV2, SPTBN1, CLRN1, EFNB3, PPT1, TENM3, CPNE9, PLXND1, RAB29, ANK3, APBB1, EPHB3, TSKU, VWC2, RND2, GDPD5, PDE6C, TUBB3, ABI2, DOCK10, DVL3, SNAPIN, ATF1, LLPH, CTTN, KEL, TP73, LRTOMT, GABRB3, PRKCQ, CTNNA1, APOD, ETV5, ERBB2, PICALM, RAB8A, MAP2K1, CDK5RAP2, GBA2, ILK, NOTCH1, DNM3, OTP, EPHB6, PRKCI, EPHB4, CREB1, RAP2A, HELT, PITX3, PSD, WDR5, SOD1, NCKAP1L, WNT11, VSX1, ITGA1, DLX5, NPTN, PTPRG, FKBP4, PIN1, OTX2, SYT2, PLK5, AHI1, IRS2, UNK, STK25, ROBO2, ROBO3, FZD1, FOXN4, CALR, IER2, MAPK3, STRC, VCAM1, GABRB2, CDH4, PRPF19, LRIG2, BLOC1S4, RASGRF1, PLXNA2, ADAM10, MAP1A, POU4F1, PLXNA4, C1QL1, CTHRC1, LMX1B, EPHA5
Column: pgen.1010977.s002.xlsx-U2-Unnamed_1
Caption: A, and B in **S1 Data**  Index of Supplementary Tables by order of appearance.(XLSX)  Click here for additional data file

Genes (550): MOB4, KCNA1, PTN, ADCY8, SLC6A3, STX12, EIF4A3, CPEB1, CPEB4, PTK2B, DLG5, PSMC5, PTK2, EIF4EBP1, GABRB3, CADPS2, MTMR2, CDC42, AP3D1, LRP4, NCS1, LHFPL4, PRNP, DNAJA3, PLCB3, AP3B1, PRRT2, DAGLA, GABRB2, PPP1R9B, CTTN, KPNA2, CHRNA6, GRIA4, SHANK1, CACNG8, FXYD6, HOMER3, SH3GL3, DCLK1, CPLX2, NRCAM, CLSTN1, USP8, ARHGAP32, RAB4A, STX1A, NOS1, GABRP, GSG1L, ERBIN, TSC1, RPL10A, CHRNA2, DLG2, GLRB, KPNA1, EPB41L3, AKT1, FXR2, SLC30A1, GRM1, MIB1, TAMALIN, ANKS1B, GSK3A, MTOR, GABRR2, CHRNA1, PPP1CC, EEF2K, SRGN, TSC2, CLTA, ATP2B2, CACNG2, HIP1R, EGLN1, DNM2, CPLX1, TENM2, MAP1B, NETO1, NTRK3, MPDZ, KCNA4, NEURL1, ARHGEF2, SRI, DGKQ, C1QA, ABHD6, WNT5A, PLCB1, PDE4B, CLSTN2, DLG4, NR1D1, P2RX1, RNF19A, ARRB1, GRID2, LIN7B, NLGN1, RPL8, ADORA1, PSD2, CHMP2B, RPL23, KIF1A, ABI1, CDH2, NEFH, ADGRB1, SHC4, EFNB2, DLGAP3, ARC, GSK3B, DNAJB1, PKP4, DAB1, PPP1R9A, GRIK5, GABRA4, PDPK1, MAP2, KCNAB2, PRR12, RAB3GAP1, DYNLL2, PCDH8, SLITRK3, RHOA, APC2, KCND3, DBN1, CD3E, ANK2, APBA2, SLC8A3, CTNNB1, APP, CHRNB2, P2RX4, STRN4, MINK1, IGSF21, CRYAB, HOMER1, ARFGEF2, SLC6A11, CNIH2, RGS7BP, SNCA, GABRG1, CDH9, GPHN, UTRN, CDK5R1, NPFF, KCND2, LRRC4C, PFN2, PPP1R1B, SHANK3, LZTS3, WASF3, GRIA1, NSF, TANC2, KCNN2, CACNG4, SPTBN2, PAK2, PLCB4, MYL7, ITPR1, NEDD4, LRRC7, CHRM5, DMTN, DNM1, INA, CHRNA9, ITGA8, HOMER2, CYP46A1, SEZ6, DROSHA, ELAVL1, ACTN2, RPS3, CLTB, CHRNA10, COMT, SYNDIG1, DAG1, KPTN, SNAP47, LRFN5, LRRTM3, CACNG5, IGSF11, SYN3, RPL12, ATP1A2, ZMYND8, CTTNBP2, P2RX3, CRTC1, SCRIB, STX3, MAPK8IP2, DRD4, DISC1, GRIK4, PSD, YES1, CHRNG, PCDHB13, CTNNA2, ABHD17C, FYN, EIF4EBP2, HTR3B, PTPRS, SLC6A9, ADAM22, ATAD1, HTR2A, GRIK2, DOCK10, P2RX6, F2R, NCK2, EIF4E, GABRG2, CACNG3, CNN3, BCR, SLITRK1, DNM1L, GRIN2C, SH3GL1, MPP2, CHRNA4, GRID1, PRKACA, RHEB, ABHD17B, NLGN2, PPP3CA, CANX, PJA2, GABRB1, GABRA1, SNAP25, SYNPO, ACTR2, JAK2, LIN7C, CHRNE, KCTD12, SIPA1L1, WASF1, RGS10, EPS15, SAMD14, LIN7A, GABRA6, SH2D5, CPT1C, EFNB3, CTNND2, PRR7, RAC1, SLC6A4, GLRA1, KCNC1, GABRG3, DLGAP4, RNF112, FXR1, EPHB2, FBXO45, STAT3, PCLO, RTN4, GRIP1, LRFN4, ARF1, ARF4, PIN1, FUS, PRKCZ, EPHA4, FLRT3, DGKZ, C1QB, RPL30, PICALM, ZNF804A, GRIA2, CHRM1, DRD2, SHISA6, NPTN, NTRK2, HTR3A, RUSC1, RAB5A, MT3, SSPN, PSMC2, PDLIM4, GHSR, RPL6, LRRC4B, ADD3, GHRL, GRM5, CDH1, DLG1, KCNH1, ASIC2, LAMA2, LRFN3, RPS14, SEMA4F, CHRNA5, CALY, CLSTN3, PRKCG, PTEN, TIAM1, RPL38, LRRTM4, BNIP3, GIPC1, CAMK2A, SORCS3, PLEKHA5, ADGRL1, P2RY1, ADD1, DCC, PRKAR2B, GRIN2A, ADD2, NRP2, ANK3, CAMK4, LYN, ACTB, COL13A1, LPAR1, ACP4, GRID2IP, MAPK1, BMPR2, CALB1, SYT11, ADCY1, RGS9, CDH10, PALMD, PHB2, GLRA3, MAGI2, ALS2, ARHGAP44, P2RX5, SLC29A1, DLGAP1, CDK5, INSYN1, DGKI, GABRD, GRIN2D, CHRNA7, IGSF9B, KCNJ4, FAIM2, INSYN2A, LRRC4, OPRM1, RPL7, LRFN2, CHRNA3, HSPA8, BSN, SOS1, RAB8A, CAP2, CNTN2, HNRNPA3, GRIK1, RPL14, APBB1, APBA1, GRIN3A, PPP1CA, GAP43, GRIK3, EPS8, GPER1, RPLP0, AKAP9, CABP1, SYNJ2BP, ERBB4, PTCH1, RAPSN, PSMA7, DNAJC6, NRGN, DRD1, CHRM3, MEF2C, SLC16A3, TRPV1, ARHGAP33, PTPRO, DRD3, AP2B1, TANC1, CNIH3, STRN, DBNL, KCNA3, RPS19, KCNC2, SLC17A7, ARFGAP1, C1QC, SYNE1, OPRK1, CACNA1C, SLC8A2, KCNMA1, NECTIN3, GPM6A, ADORA2A, PSD3, HIP1, KCTD8, ADRA1A, PALM, ABHD17A, FBXO2, GABRA5, BAALC, RPL18A, ITGB1, AKAP5, ABI2, IGF2BP1, CHRM2, BCL11A, PDLIM5, ABL1, FCGR2B, SLC8A1, TNIK, CHRNB4, NSG1, PCDH17, GABBR2, EPB41, CBLN1, SHISA9, KCTD16, CPEB3, LRRTM1, NAPA, OPRD1, DLGAP2, ASAP1, NTSR1, APBA3, CHRNB3, EPHA7, HPCA, DNM3, MYH10, ADAM10, GRIN3B, CACNG7, ITPKA, ADGRA1, ADGRB3, GRIN2B, CRIPT, USP50, GABRA2, CTNND1, STXBP1, KCNB1, CHRND, SPOCK1, FARP1, CSPG5, ACTG1, SRC, GOPC, SHARPIN, DAGLB, P2RX2, CRKL, MYO5A, NRP1, RPS13, TMEM108, SHANK2, CHRNB1, IQSEC3, CAMK1, LRRK2, STX4, KCNJ2, PLPPR4, RPS25, SLC6A1, HTT, LZTS1, SYNGAP1, GRM3, PICK1, P2RX7, MUSK, ABR, ANK1, GABRR1, GRM7, LRP8, NETO2, DTNBP1, EIF3A, SPTBN1, ATP1A1, LRRTM2, HTR5A, ARRB2, RAB11A, SHISA7, SEPTIN11, RGS14, RNF216, CNTN1
Column: pgen.1010977.s002.xlsx-U3-Genes_from_post-synapsis_GO_biological_process
Caption: A, and B in **S1 Data**  Index of Supplementary Tables by order of appearance.(XLSX)  Click here for additional data file

Genes (549): PPP1R9B, FARP1, PCDH17, SRGN, GABBR2, GLRA1, PDPK1, GABRA4, NRCAM, RNF216, JAK2, SPTBN2, LYN, SHARPIN, LRFN5, ACTN2, GRM1, DLG5, LHFPL4, GRIN3B, CDH9, SYNE1, GRIP1, CHRNB2, SRC, GABRD, PDLIM4, LRRK2, LRRC7, IGSF9B, P2RX4, CAMK2A, PCDH8, PSD2, LRRTM3, DLG1, IGSF11, DLG2, HTR3B, RHOA, ITGB1, STX4, LRRC4, NTRK2, GRIN2D, NOS1, MT3, RPLP0, MYH10, GPHN, SYNDIG1, PKP4, DAGLB, LRRTM1, ADGRL1, CACNG8, GLRA3, CRTC1, FAIM2, RPS25, AKT1, EIF4EBP2, CYP46A1, KCND3, STAT3, CPEB4, ARF1, LRP4, CHRNA4, CDH2, CHRNA1, MIB1, SRI, MINK1, SH3GL3, PICALM, PRNP, GRIK3, RAB11A, PTN, SLC6A11, MEF2C, DNAJA3, STX1A, TIAM1, SLC6A4, SH3GL1, ZNF804A, SEZ6, C1QB, RPL10A, DMTN, GHRL, ALS2, NAPA, DBNL, EPHA7, ANK2, RAB8A, RGS7BP, RGS10, UTRN, PRKACA, EPS15, CD3E, NETO1, P2RX6, RPL38, KCNJ2, LIN7A, GLRB, ARRB2, CACNG4, NCS1, APP, KCNA4, CTTNBP2, CPT1C, GABRG3, LRRC4C, RNF19A, CPLX2, ASAP1, ABL1, CHRNA2, CHRM2, PTK2, CHRND, OPRK1, NR1D1, P2RX7, SPTBN1, PLCB3, LRFN2, PALMD, SAMD14, PSMA7, SLITRK3, LRP8, EPB41, ADORA2A, ZMYND8, NTRK3, COL13A1, PRKAR2B, SHISA7, CTNNB1, P2RX1, PJA2, ABHD17B, CHRNB1, KPNA1, MAPK1, RPS14, DCC, DCLK1, HTT, HTR5A, GRIK5, ATAD1, CLSTN1, PICK1, ADRA1A, TANC1, C1QA, DNM3, ANK1, INSYN2A, PLCB4, SYNPO, APBA1, SLC6A9, SYNGAP1, NRP2, HTR2A, GABRA2, RAC1, DROSHA, HOMER3, NECTIN3, PLEKHA5, GRM3, CACNG5, TSC1, ITPR1, DGKI, RPS13, TRPV1, RPL8, CTNNA2, ATP1A1, STRN4, CHRNA6, CLTB, ACTB, AP3D1, GOPC, KCNA3, KCNB1, FCGR2B, ABI1, SLC6A3, NRP1, LRRC4B, NEFH, CHRNE, GRIN2C, FBXO45, SNAP25, USP50, MPDZ, KCTD12, PPP3CA, OPRM1, DRD4, ADGRA1, ADGRB1, TNIK, P2RY1, CTTN, MAP1B, ARHGAP33, ABR, SHANK3, HTR3A, MAPK8IP2, MPP2, LAMA2, CNN3, EGLN1, RAB5A, CRYAB, DLGAP2, LRFN3, GPER1, BCL11A, CACNG2, HOMER2, DGKQ, IGF2BP1, GAP43, CHRNA7, PCDHB13, DISC1, BSN, ARFGAP1, GABRA1, CHRM5, SPOCK1, MYO5A, GRIK1, CLSTN3, ACTR2, MAGI2, PTPRS, NSF, ANKS1B, INA, LPAR1, ADD1, NLGN2, RPL23, EEF2K, LZTS1, CTNND1, RPL18A, ELAVL1, SOS1, CNIH2, ADD2, CHRNA9, CDC42, GIPC1, ADAM22, PRKCZ, CADPS2, SHANK1, DGKZ, NTSR1, ADGRB3, ADORA1, STXBP1, FYN, ARHGAP32, CHRNG, KCNMA1, CAMK1, SLC17A7, RAPSN, PPP1R1B, ADCY8, DRD2, IQSEC3, CSPG5, HNRNPA3, AP3B1, KPNA2, DNAJB1, KCNC2, CRKL, CAP2, KCNAB2, WASF3, RHEB, CNTN1, DBN1, GRIK4, PLCB1, GRID2IP, LIN7C, PPP1R9A, GABRR2, C1QC, DRD3, BAALC, ADAM10, PFN2, ATP1A2, EFNB2, ABHD17C, GRID2, GABRB1, WASF1, NETO2, TAMALIN, TANC2, PALM, ARF4, PRRT2, HSPA8, CLTA, GRIK2, GRM7, MAP2, GABRB3, DRD1, BCR, RPL7, GPM6A, GRIN2B, P2RX3, CDH1, EPHB2, RPL12, RGS14, SYT11, SLITRK1, CLSTN2, ANK3, CNTN2, APBB1, PHB2, DAB1, FXR1, EPB41L3, PTEN, SYNJ2BP, EPS8, KPTN, NPFF, ATP2B2, F2R, OPRD1, NLGN1, SHANK2, RPL14, CPEB3, PSMC5, RUSC1, TMEM108, GABRB2, ABHD17A, GABRA6, DTNBP1, PTCH1, USP8, ARC, PPP1CC, MTOR, SYN3, SLC29A1, RPS19, FBXO2, GSK3A, PRR12, CAMK4, CALY, WNT5A, CHRNA5, NEDD4, CHRNB3, MUSK, TSC2, ARRB1, PDE4B, CACNG7, MTMR2, GABRG1, KCNC1, SHISA9, RPL6, LIN7B, KCTD16, DLGAP3, EPHA4, SLC8A2, SHISA6, GSG1L, CHRM1, ADD3, CALB1, DNM1, DLGAP1, INSYN1, ARHGAP44, SCRIB, CACNG3, PSD, AKAP5, FXYD6, FLRT3, KCNA1, CHMP2B, GRIA2, ASIC2, PIN1, GRIA1, KIF1A, P2RX2, KCNN2, P2RX5, CACNA1C, SLC6A1, PRR7, KCTD8, SIPA1L1, EFNB3, DNM1L, APBA2, ERBB4, HIP1R, PSD3, EIF3A, GABRR1, CRIPT, FXR2, SNCA, DLGAP4, TENM2, ACTG1, NSG1, PLPPR4, EIF4E, PTK2B, YES1, ABI2, GABRP, CDH10, CDK5R1, SEMA4F, ITGA8, NCK2, KCND2, GRM5, DAG1, CNIH3, SSPN, AP2B1, DNAJC6, SHC4, RAB3GAP1, APBA3, CTNND2, PSMC2, SLC8A3, SLC30A1, STX12, SLC8A1, KCNJ4, PTPRO, HPCA, KCNH1, ERBIN, AKAP9, LRFN4, RAB4A, NPTN, CBLN1, PPP1CA, LRRTM2, CHRNA10, MOB4, PRKCG, RNF112, GABRA5, SLC16A3, LRRTM4, GRIN3A, GHSR, EIF4A3, RTN4, GRIA4, NRGN, DYNLL2, LZTS3, RGS9, GSK3B, SH2D5, FUS, CPLX1, APC2, BMPR2, DOCK10, DLG4, STX3, RPS3, PAK2, BNIP3, NEURL1, ADCY1, PDLIM5, ACP4, SORCS3, MYL7, HOMER1, CHRNB4, CDK5, GRIN2A, GABRG2, COMT, DAGLA, ARFGEF2, CHRNA3, GRID1, ARHGEF2, CHRM3, IGSF21, PCLO, SNAP47, HIP1, CABP1, CANX, ITPKA, EIF4EBP1, DNM2, RPL30, ABHD6, STRN, CPEB1
Column: pgen.1010977.s002.xlsx-U3-Unnamed_1
Caption: A, and B in **S1 Data**  Index of Supplementary Tables by order of appearance.(XLSX)  Click here for additional data file

Genes (25): SORCS3, SLC39A8, FAF1, PSRC1, NSD1, PKD1L3, APOC1, ATXN2, MAD1L1, PHACTR1, PCDH9, RAB5B, BLTP3A, IRAG1, SLC22A3, RERE, NCAM1, GDF5, CFDP1, POM121L2, TSPAN12, MEF2D, ONECUT2, ROBO2, SP4
Column: pgen.1010977.s002.xlsx-DD-Unnamed_2
Caption: A, and B in **S1 Data**  Index of Supplementary Tables by order of appearance.(XLSX)  Click here for additional data file

Paper: PMC10602383 (part 3 of 3)
